Paper: PMC13674408
Source: Rummagene, which extracts columns of genes from supplementary tables. Genes are given as human symbols even where the study used another organism, and not in the table's order.

Column: IMO2-3-e70072-s001.xlsx-S2-Table_S2_109_genes_of_M95
Genes (108): ACOT13, ACOT4, ACTL8, ADAM28, AK7, ALOX5AP, ANAPC13, APOA2, ARHGAP42, ARL14EP, BCO1, C1orf162, C1orf54, C3, CD72, CD84, CHKA, CHST11, CLEC12A, COL9A1, CR1, DBH, DDX59, DDX60L, DMAC1, DNAJC24, DTNBP1, ELOVL1, ETNK1, EXOSC6, FCER1G, FGR, FKBP5, FLVCR2, FOXO1, GPCPD1, HACL2, HEPHL1, HIKESHI, HLA-DQA2, HLA-DQB2, HPS5, HRH2, HSD11B1, HTATSF1, IFI16, IFT20, IGSF21, IKBIP, ITGAM, KCNK1, KHDRBS3, KREMEN1, LACC1, LAPTM5, LAS1L, LRMDA, LRRC25, MARCHF1, MMP19, MOXD1, NARS2, NAXD, NDRG1, NFAM1, NICN1, NKAP, NPRL2, NUAK2, PBDC1, PHOSPHO2, PITPNB, PKN3, PRAM1, PTPRO, RASL11B, RGS16, RHOG, RILPL2, RNASEH2C, RNF144B, RPAIN, RPLP0, SDHAF4, SH3RF2, SH3TC1, SLC1A3, SLC20A1, SLC23A1, SLC2A8, SLX1B, SMIM10L1, SPIN2B, SPRR2D, SPRY1, STX11, TDRD9, TFEC, TFIP11, THEMIS2, TM6SF1, TNFSF13B, TOMM22, TTPA, UCHL5, UPP1, USE1, ZNF101

Column: IMO2-3-e70072-s001.xlsx-S3-Unnamed_1
Genes (106): ACOT13, ACOT4, ACTL8, ADAM28, AK7, ALOX5AP, ANAPC13, APOA2, ARHGAP42, ARL14EP, BCO1, C1orf162, C1orf54, C3, CD72, CD84, CHKA, CHST11, CLEC12A, COL9A1, CR1, DBH, DDX59, DDX60L, DMAC1, DNAJC24, DTNBP1, ELOVL1, ETNK1, EXOSC6, FCER1G, FGR, FKBP5, FLVCR2, FOXO1, GPCPD1, HACL2, HEPHL1, HIKESHI, HPS5, HRH2, HSD11B1, HTATSF1, IFI16, IFT20, IGSF21, IKBIP, ITGAM, KCNK1, KHDRBS3, KREMEN1, LACC1, LAPTM5, LAS1L, LRMDA, LRRC25, MARCHF1, MMP19, MOXD1, NARS2, NAXD, NDRG1, NFAM1, NICN1, NKAP, NPRL2, NUAK2, PBDC1, PHOSPHO2, PITPNB, PKN3, PRAM1, PTPRO, RASL11B, RGS16, RHOG, RILPL2, RNASEH2C, RNF144B, RPAIN, RPLP0, SDHAF4, SH3RF2, SH3TC1, SLC1A3, SLC20A1, SLC23A1, SLC2A8, SLX1B, SMIM10L1, SPIN2B, SPRR2D, SPRY1, STX11, TDRD9, TFEC, TFIP11, THEMIS2, TM6SF1, TNFSF13B, TOMM22, TTPA, UCHL5, UPP1, USE1, ZNF101
